Gene lists read by software from the paper's tables and supplementary files (Rummagene). Names were converted to human gene symbols, whatever the organism studied; row order is not kept.

Genes (6): CCL2, CCL5, CXCL9, IL2, IL4, IL6
Column: main.nxml--Cytokine
Caption: Immune factor levels were not significantly different between adults with and without brain fog (**Table 2**)  Cytokine levels in adults with and without brain fog associated with COVID-19IL-1βIL-2IL-2RAIL-4IL-6IL-8IFN-γMCP-1MIGRANTESTNF-α

Paper: PMC10191701
